Source: Rummagene, which extracts columns of genes from supplementary tables. Genes are given as human symbols even where the study used another organism, and not in the table's order.

Genes (62): ZNF626 ZNF154 LRIG3 SLC35G2 ADARB2 IL32 TMPRSS3 RGS20 DNAJC6 CDC42BPA FHOD3 DSC3 LMO3 CDYL2 FAM169A REC8 DAPK1 RNF157 HMX3 GRAP2 GLT1D1 EBF1 TRPC1 MYH10 SAMD12 SPEF2 ZNF229 ZNF208 UGGT2 ESR2 CNNM1 COL4A3 TSPYL5 CTNNA2 SEMA5A MICU3 ARHGEF25 EPS8 COL4A4 LARGE1 CTNND1 PAG1 HOXB2 ANO5 ATP11A GAS7 ARHGEF3 LRMDA HSD17B11 NFATC4 IGF2BP2 MEIS2 P3H2 ETS2 KCNA1 KCNK5 TBXT PTPN14 EVC2 EVC NUCLEOLIN L1TD1
Column: 41467_2022_34099_MOESM3_ESM.xlsx-EB3_2_Coding-Random_AEI
Caption: used publicly available data from a nuclear-enriched, ribosomal RNA depleted, strand-specific, RNA-seq dataset from GM**1**  Supplementary Data 1

Paper: PMC9588035
